Paper: PMC8251353
Source: Rummagene, which extracts columns of genes from supplementary tables. Genes are given as human symbols even where the study used another organism, and not in the table's order.

Column: JMV-93-4430-s001.doc-0-HLA_loci; JMV-93-4430-s001.doc-1-HLA_loci
Genes (5): HLA-B, HLA-C, HLA-DRB1, HLA-DQB1, HLA-A
